Paper: PMC12435548
Source: Rummagene, which extracts columns of genes from supplementary tables. Genes are given as human symbols even where the study used another organism, and not in the table's order.

Column: v1.xml-TABLE_I-Subject_ID
Genes (5): CD82, CRYBG1, DENND2B, MMP11, SDCBP
